Gene lists read by software from the paper's tables and supplementary files (Rummagene). Names were converted to human gene symbols, whatever the organism studied; row order is not kept.

Genes (533): ABCA3, ABCC4, ABTB2, ACADM, ACBD5, ACOT1, ACSL1, ACSL4, ACSM3, ACTA2, ADAM17, ADAMTS9, ADAP1, ADARB1, ADH5, ADIPOR1, ADM, ADORA2B, AFAP1L1, AFAP1L2, AFF1, AGA, AGFG2, AHNAK, AK3, AKAP12, AKAP13, AKR1C2, AKR1C3, AKR1C4, AKR7A3, ALG10B, AMFR, ANK1, ANKRA2, ANKRD13A, ANKRD50, ANXA1, AP1S2, APOM, ARFIP1, ARHGAP18, ARHGAP19, ARHGAP24, ARHGAP33, ARHGDIG, ARID3B, ARL6IP1, ASNS, ATF4, ATG5, ATOSA, ATP1B1, ATP5MK, ATP6V0D1, ATP6V0E1, ATP6V1A, ATP6V1B1, ATP6V1H, ATP8A1, BAIAP2L2, BCAR3, BCL6, BCO1, BLZF1, BMP2, BNIP3L, BRD3, C19orf33, C1orf116, C5, CA5B, CANX, CAP2, CAPRIN2, CAPS, CASP7, CAST, CCDC198, CCDC74A, CCDC9B, CCL28, CCNA1, CCND1, CCNG1, CCPG1, CCT5, CD164, CD59, CDCA3, CDH16, CDK5R1, CDKN2AIP, CDKN2C, CEBPD, CENPO, CEP20, CERS6, CFI, CFL2, CHKA, CHTF18, CHTF8, CITED2, CLN5, CMBL, CMC1, CMTM3, CMTM8, CNFN, CNN2, CNPY3, COBLL1, CORO6, CPEB3, CRABP2, CREBRF, CRTAP, CRYAB, CRYBG2, CRYZ, CSNK1E, CTBP1, CTH, CTSO, CXCL8, CYB5B, DAZAP2, DCBLD2, DCP2, DCTN4, DCUN1D4, DDIT4, DDIT4L, DDX27, DEFB1, DEGS1, DEPDC1, DERPC, DHFR, DHRS1, DLL3, DNAJC24, DPY19L1, DPY19L4, DUSP22, DUSP6, DVL1, ECH1, EEF1A2, ENO2, EPS8L2, ERH, ETS2, ETV4, EXOC2, EXOC4, F2RL1, FAM89A, FBLN2, FBXL2, FKBP11, FKBP14, FKBP3, FKRP, FLRT3, FNDC5, FOSL1, FSD1, FSTL3, FTH1, FXYD2, GADD45A, GCA, GCNT3, GDPD5, GLRB, GLS, GNA11, GOLT1B, GPRIN1, GPT2, GTF2A1, GTPBP3, GUCY1A1, H2BC12, HCCS, HDHD2, HK2, HLA-DMA, HLA-DMB, HMGA1, HMGCS1, HNRNPUL2, HOMER2, HPS3, HPSE, ICAM2, ID2, ID3, IDH2, IDNK, IFI27, IFI6, IFIT1, IFIT2, IFIT3, IFITM1, IFT25, IFTAP, IL11RA, IL1RAP, IL6, IMPACT, INPP5E, IRAK1, ISG20, ITGAV, ITGB1, ITGB2, ITPRID2, IVNS1ABP, JAG2, JOSD1, KCNJ16, KCNK1, KCNRG, KCTD20, KIAA0930, KIF12, KIFC2, KLHDC2, KLHL14, KLHL24, KLHL28, KRT19, KRT7, KRT80, L3HYPDH, LAD1, LAMA2, LAMC1, LAMC2, LAMP1, LAMP2, LAMTOR1, LEPROT, LGALSL, LIMK1, LMAN2, LMBRD2, LNPEP, LRFN4, LRRC31, LRRC42, LRRN4, LSM7, MAD2L1, MAGED2, MAN1B1, MANSC1, MAP1B, MAPK6, MAT2B, MBNL1, MCU, MDFIC, MED28, MIB1, MICAL1, MICAL2, MKRN1, MKRN2, MLX, MMP7, MMUT, MOB1B, MPC1, MR1, MRAP2, MRFAP1L1, MRGBP, MSRA, MST1R, MX1, MYLIP, MYO5B, NABP1, NAP1L1, NAPEPLD, NCOA7, NCOR2, NDRG3, NDRG4, NDUFB5, NFAT5, NFYC, NHLRC3, NIPAL3, NLGN1, NMRK1, NMU, NOMO1, NOMO3, NPEPPS, NSMF, NT5C3B, NUF2, OBI1, ONECUT2, OTUD4, OTUD6B, OVOL2, P2RY2, PANX2, PAQR8, PARP9, PARVB, PBLD, PCBP4, PCSK5, PCSK9, PDCD4, PDIA5, PDK4, PEDS1-UBE2V1, PELI1, PHACTR2, PHLDA3, PIF1, PIGN, PIGV, PIM1, PIM2, PKD2, PKN1, PLAGL2, PLAT, PLAU, PLAUR, PLCD3, PLD3, PLEKHG3, PLEKHH1, PLOD2, PLPP1, PLPP3, PNMA1, PON2, PPFIBP1, PPM1G, PPP1R1A, PPP2R2C, PPP3CA, PREPL, PRKCH, PRKD1, PRMT2, PRR5, PRRG4, PRRT3, PRSS35, PSMA7, PTGES, QKI, QPRT, RAB15, RAB3IL1, RABGAP1L, RAC1, RAP2C, RBPMS2, RCBTB2, REEP3, RHOD, RMI2, RNF121, RNF135, RNF141, RNF38, RO60, RPGR, RPS27L, RPS6KA4, RPS6KA5, RRAGB, RRP9, RTCA, RTN4, SACS, SAPCD2, SCAF4, SCIN, SDCBP, SEC14L2, SEC23A, SEC61A2, SFXN4, SGK2, SGPP1, SH3RF3, SHANK3, SIRT5, SLC10A4, SLC16A10, SLC24A1, SLC25A12, SLC25A15, SLC25A37, SLC35A2, SLC35A5, SLC35B4, SLC39A4, SLC3A1, SLC45A3, SLC46A3, SLC4A8, SLC6A16, SLC7A5, SLC7A7, SMARCA1, SMARCD3, SMIM14, SNAP23, SNRK, SNX25, SNX29, SNX30, SORBS1, SP110, SPAG16, SPOCK2, SPTLC3, SRD5A1, SRPK2, STAT3, SUGP2, SULF2, SULT1A4, SUMF1, SUSD2, SVIL, SYNJ1, SYNJ2BP, SYPL1, SYT1, SYTL2, TAGLN, TAPBP, TBC1D2B, TBL1XR1, TBPL1, TCEANC2, TCF3, TCN2, TFCP2L1, TFDP2, TGOLN2, TM7SF2, TM9SF1, TMCO1, TMEM106B, TMEM178A, TMEM191B, TMEM41A, TMEM50A, TMEM54, TMEM59, TMEM60, TMEM80, TMPRSS4, TMTC4, TNFAIP3, TNFRSF10B, TNFRSF11B, TNFRSF25, TNFRSF6B, TNFRSF9, TP53BP2, TP53INP1, TPM4, TPRN, TRIM29, TRIM4, TRIM7, TROAP, TSC22D3, TSPAN10, TSPAN13, TSPAN33, TST, TTLL4, TTPAL, TXLNA, TXNDC15, TXNRD1, TXNRD2, UBE2E3, UCP2, UFM1, UGT2B7, UGT8, UHMK1, UNKL, USP24, VAMP3, VCF1, VOPP1, VPS33A, VRK1, WDFY1, WDR41, WLS, WNT10A, WNT7A, XDH, YRDC, ZC3H12A, ZDHHC23, ZMIZ1, ZNF106, ZNF165, ZNF264, ZNF425, ZNF426, ZNF467, ZNF559, ZNF598, ZNF670, ZNF717, ZNF805, ZSCAN29, ZSCAN31
Column: bjc2013729x7.xls-Sheet1-Symbol
Caption: Click here for additional data file

Genes (29): ACSM3, AKAP12, ARFIP1, BCO1, C5, CA5B, CCNA1, CHKA, CXCL8, FXYD2, ID3, IDH2, IL6, KRT7, KRT80, LAMC1, LIMK1, LRRC31, MAD2L1, PLPP1, PRSS35, RTN4, SEC23A, SNX25, SPTLC3, TAGLN, TNFRSF11B, TNFRSF25, UBE2E3
Column: bjc2013729a.pdf-16-Unnamed_0

Paper: PMC3899765
